Paper: PMC2820669
Source: Rummagene, which extracts columns of genes from supplementary tables. Genes are given as human symbols even where the study used another organism, and not in the table's order.

Column: 204_2009_486_MOESM1_ESM.doc-0-Gene_Symbol
Caption: Supplementary material 1 (DOCX 17 kb)
Genes (13): CTSK, NRGN, CHI3L1, PTGFRN, GAPDH, CYP1B1, DDHD1, CTSB, ID4, RARRES1, GM2A, GRAP, CYP26B1
